Paper: PMC11153830
Gene lists read by software from the paper's tables and supplementary files (Rummagene). Names were converted to human gene symbols, whatever the organism studied; row order is not kept.

Column: nihms-1991197.nxml--Gene
Genes (5): FKBP1A NPPA NPPB RPL32 YWHAZ
